Paper: PMC6411945
Source: Rummagene, which extracts columns of genes from supplementary tables. Genes are given as human symbols even where the study used another organism, and not in the table's order.

Column: 41598_2019_40886_MOESM7_ESM.xlsx-Pathways_in_UpReg_genes-Post-transfection_RNAseq_Genes_significantly_Up-regulated_in_Neo-siRNA_logFC_0_5_FDR_0_1_Enriched_pathways; 41598_2019_40886_MOESM7_ESM.xlsx-Pathways_in_UpReg_genes-Unnamed_1
Caption: Neo1-knockdown in post-transfected cells were similar to co-transfected cells, but less dramatic (Supplementary Table **S1**)  Supplementary Table S1
Genes (94): HES4, CCKAR, RTN4R, N4BP3, HMX2, KIT, PHLDA2, DDIT4, MMP1, GAL, FASN, LHX2, GPSM1, DNMT3B, IL2RG, WNK4, FBXL15, EDAR, JUNB, ISL2, WNT5B, SLC19A1, RELB, LRRC3, GDF15, FGFR4, IER3, LRFN4, CLDN18, SPRY4, NTN1, CACNA1H, AREG, COL2A1, SPHK1, CLMN, PDCD6, SCRIB, EGR1, TSPO, OVCA2, JAG2, LRG1, FOS, SLC2A1, RHOB, CHRD, FOSL1, SLC7A11, S100P, RRS1, TNFRSF12A, RBPJ, STMN3, C12orf57, CEACAM1, GPR75, TFF1, DPYSL3, CDKN1A, L1CAM, RIPPLY1, PKD1, NPPB, MET, NSMF, SPINK4, F12, ABCG2, ADM2, FARP2, FCER1G, NOX1, ITGA2, GGT1, NUPR1, CXCL8, ZNHIT2, TOMM20, HCN2, MAP2K4, APLN, ADAMTS7, CCND3, TGFB3, NCS1, AMH, CHAC1, ALB, ANGPT2, LFNG, AHSG, EPHA2, AHRR

Column: 41598_2019_40886_MOESM7_ESM.xlsx-Pathways_in_DownReg_genes-Post-transfection_data_set_Genes_significantly_Downregulated_in_Neo-siRNA_logFC_-0_5_FDR_0_1_Enriched_pathways
Caption: Neo1-knockdown in post-transfected cells were similar to co-transfected cells, but less dramatic (Supplementary Table **S1**)  Supplementary Table S1
Genes (20): APELA, MICOS13, SLC22A5, SMAD7, SLC2A5, GNAI2, ABCC9, OLR1, CAV1, KCNJ13, GUCA2A, NPR2, DLG2, NME1-NME2, TGFB2, KCNJ8, SCN9A, S100A1, FXYD3, ATP5MC3

Column: 41598_2019_40886_MOESM7_ESM.xlsx-Pathways_in_DownReg_genes-Unnamed_1
Caption: Neo1-knockdown in post-transfected cells were similar to co-transfected cells, but less dramatic (Supplementary Table **S1**)  Supplementary Table S1
Genes (27): MT-ATP8, GUCA2A, MT-ND4, MT-CO2, MICOS13, DLG2, KCNJ13, S100A1, KCNJ8, ABCC9, SCN9A, SMAD7, MT-ND4L, SLC2A5, SLC22A5, CAV1, GNAI2, FXYD3, NPR2, APELA, ATP5MC3, TGFB2, NME1-NME2, MT-CO3, MT-ND6, MT-ATP6, OLR1

Column: 41598_2019_40886_MOESM8_ESM.xlsx-OxPhos_Metabolic-Co-transfection_data_set_Genes_significantly_Down_regulated_in_Neo-siRNA_logFC_-0_5_FDR_0_1
Caption: Among the down-regulated genes, small-molecule metabolism pathway genes were overrepresented (Supplementary Table **S2**)  Supplementary Table S2
Genes (23): GUCY2C, PTGES, NHERF4, GUCA2A, PRODH2, SULT2A1, NPR2, RDH5, OAT, ACSM2B, P2RY1, GNAI2, HMGCS2, ITIH1, MPC2, CA2, GATM, ASPA, URAD, TMEM86B, HOGA1, SOAT2, ANGPTL3

Column: 41598_2019_40886_MOESM8_ESM.xlsx-OxPhos_Metabolic-Unnamed_1
Caption: Among the down-regulated genes, small-molecule metabolism pathway genes were overrepresented (Supplementary Table **S2**)  Supplementary Table S2
Genes (35): MT-ATP6, P2RY1, ASPA, ACSM2B, MT-ND4, CA2, MT-CO2, MT-ND6, GATM, MT-CO3, MT-ATP8, GUCA2A, MPC2, SULT2A1, RDH5, NPR2, TMEM86B, MT-ND4L, HMGCS2, SOAT2, GUCY2C, ANGPTL3, MT-CYB, MT-ND5, MT-CO1, MT-ND1, MT-ND2, PTGES, HOGA1, ITIH1, NHERF4, URAD, OAT, GNAI2, PRODH2

Column: 41598_2019_40886_MOESM8_ESM.xlsx-Stress_External_Chemical-Pre-transfection_data_set_Genes_significantly_Upregulated_in_Neo-siRNA_logFC_0_5_FDR_0_1; 41598_2019_40886_MOESM8_ESM.xlsx-Stress_External_Chemical-Unnamed_1
Caption: Among the down-regulated genes, small-molecule metabolism pathway genes were overrepresented (Supplementary Table **S2**)  Supplementary Table S2
Genes (160): FOLR1, ALDH3A1, GAD1, EYS, GGT1, DDX60, A2M, OAS1, IL32, ANGPT2, EPHA2, CDKN2D, PLA2G2A, TGFB1, IFITM3, LIFR, SLPI, SERPINA3, AHSG, ATF3, CREB3L1, ADGRL3, HPSE, PLSCR4, LHX2, CXCL17, HK2, BNIP3, NOX1, DOCK11, RASGRP1, ASGR1, APOA2, TF, ALB, CYP1A1, TRIB3, NSMF, SOCS2, MRAS, PTGS2, STXBP1, PID1, CXCR4, TGM2, SERPINA5, IL2RG, BGN, LYZ, ADRA2C, NR0B2, F2, RBPMS2, CCL20, TESC, TUBB2B, RIPOR2, NT5E, SMPDL3B, GMPR, ORM1, NFKB2, CISH, CEACAM1, PRKG1, COL4A2, GPX2, IFI6, SPRED1, ID1, FOSL1, ANXA1, MID2, BDNF, PROX1, DDIT3, CD44, TGFB3, AADAC, CYP2W1, F5, LAMP3, CLDN18, IFRD1, ULBP2, AREG, ACSBG1, NUPR1, CCKAR, UGT2B4, SLC2A1, HTR1D, ACKR2, ABCG2, NFE2, INHBB, AFAP1L2, DUSP6, BHLHE40, KCNN4, TNFRSF9, L1CAM, FCER1G, TLR7, ASS1, SPTBN2, CST1, SCN1B, SMAD9, DKK3, DHRS2, DDIT4, SLC7A11, UBASH3B, CHI3L1, IER3, BEST1, TFF1, ANKRD1, MCAM, ARHGEF2, CDKN1A, HOXB9, IL20RB, TNFSF15, ISG15, ITGA5, PLXNA2, GAL, S100P, UNC5B, CAPN3, RUNX1, NPPB, TFPI, TMSB4X, NIBAN1, EREG, PLP1, HP, ACOX2, SLC1A2, RGCC, SERPIND1, IRF9, CST4, NRTN, FN1, SSTR2, DPEP1, SPRY4, PTGER2, HYAL1, PRSS2, PTPRS, HSPB8, LOX, ACHE, ITGA2, CACNA1H

Column: 41598_2019_40886_MOESM8_ESM.xlsx-Locomotion-Pre-transfection_data_set_Genes_significantly_Upregulated_in_Neo-siRNA_logFC_0_5_FDR_0_1; 41598_2019_40886_MOESM8_ESM.xlsx-Locomotion-Unnamed_1
Caption: Among the down-regulated genes, small-molecule metabolism pathway genes were overrepresented (Supplementary Table **S2**)  Supplementary Table S2
Genes (61): ACKR2, LHX2, SCN1B, RIPOR2, PHLDA2, SDC3, FAT2, SPTBN2, PTGS2, CCL20, FOXJ1, TGFB1, FOSL1, CEACAM5, PRKG1, PLXNA2, ANXA1, S100P, HTR1D, HOXB9, NRTN, BDNF, CEMIP, EPHA2, ITGA2, FN1, SERPIND1, EREG, TNN, HYAL1, TMSB4X, DDIT4, MID2, FOLR1, L1CAM, NSMF, PROX1, CD44, JAG2, MCAM, LAMC2, CCKAR, SORL1, ID1, F2, CXCL17, ITGA5, CXCR4, PLEKHO1, ANGPT2, DPEP1, UNC5B, ADGRL3, FCER1G, SLC7A11, FSCN1, RGCC, CEACAM1, TUBB2B, NOX1, SPRED1

Column: 41598_2019_40886_MOESM8_ESM.xlsx-Wound-healing-Pre-transfection_data_set_Genes_significantly_Upregulated_in_Neo-siRNA_logFC_0_5_FDR_0_1; 41598_2019_40886_MOESM8_ESM.xlsx-Wound-healing-Unnamed_1
Caption: Among the down-regulated genes, small-molecule metabolism pathway genes were overrepresented (Supplementary Table **S2**)  Supplementary Table S2
Genes (44): SERPIND1, ADRA2C, CYP1A1, PTPRS, SLC7A11, PRKG1, ORM1, TGFB3, IFRD1, SLC1A2, AHSG, SERPINA5, CAPN3, SERPINA3, HPSE, ALB, TUBA4A, ACHE, FOLR1, F5, F2, MCAM, EREG, STXBP1, FN1, EYS, ITGA2, CCL20, CEACAM1, QSOX1, LOX, CD44, FCER1G, TGFB1, NFE2, UBASH3B, TF, DOCK11, ANXA1, A2M, ITGA5, TFF1, TFPI, TMSB4X

Column: 41598_2019_40886_MOESM8_ESM.xlsx-Differentiation_Anatomy_System-Pre-transfection_data_set_Genes_significantly_Upregulated_in_Neo-siRNA_logFC_0_5_FDR_0_1; 41598_2019_40886_MOESM8_ESM.xlsx-Differentiation_Anatomy_System-Unnamed_1
Caption: Among the down-regulated genes, small-molecule metabolism pathway genes were overrepresented (Supplementary Table **S2**)  Supplementary Table S2
Genes (149): CEACAM1, LAMC2, DHRS2, MATN3, LGR5, BIK, DDIT4, ACHE, MYBPH, RGCC, SPRED1, BHLHE41, CEMIP2, MYO3B, SMAD9, NOX1, TNFAIP2, SULT1E1, HPSE, UNC5B, ANKRD1, TGFB3, BDNF, PLA2G2A, TUBB2B, RASIP1, EREG, PID1, FOLR1, NR0B2, TESC, L1CAM, SPTBN2, SLC1A2, RIPPLY1, CCKAR, PROX1, TENM1, DKK3, DDIT3, INHBE, CXCL17, STXBP1, PHLDA2, GAL, FSCN1, ARHGEF2, A2M, NSMF, ACSBG1, APOA2, TFCP2L1, ID1, SORL1, PLXNA2, NES, CLDN18, ATF3, SOCS2, SSTR2, TRIB3, AFP, ADRA2C, IFRD1, MYBL1, TAGLN, CREB3L1, ZBTB16, ANGPT2, ADM2, ITGA5, HOXB9, PDLIM3, CHI3L1, SCN1B, CRABP2, CAPN3, UBASH3B, ADAMTSL4, AHSG, TFF1, AREG, DOCK11, TGFB1, MCAM, TGM2, ANXA1, MRAS, F2, ETS2, SERPINA5, LHX2, EPHA2, PTGS2, GPC4, JAG2, NUPR1, PLEKHO1, TNN, HK2, RUNX1, NPPB, FCER1G, ADGRL3, KRT23, RND2, RIPOR2, SLC2A1, HYAL1, ATP2C2, ITGA2, CYP1A1, NEK3, COL4A2, IER3, HIP1, SLC7A11, FN1, CLMN, RASGRP1, KDM7A, INHBB, NEBL, UST, PLP1, SLC4A7, DUSP6, PRKG1, STMN3, BNIP3, CCDC136, CDKN1A, NRTN, LOX, ISG15, PTPRS, FOXJ1, NFKB2, TEX19, FOSL1, NFE2, CACNA1H, CXCR4, RBPMS2, ETV4, TMSB4X, CEACAM5, CD44, FRY

Column: 41598_2019_40886_MOESM8_ESM.xlsx-EMT_Hallmarks-Pre-transfection_data_set_Genes_significantly_Upregulated_in_Neo-siRNA_logFC_0_5_FDR_0_1; 41598_2019_40886_MOESM8_ESM.xlsx-EMT_Hallmarks-Unnamed_1
Caption: Among the down-regulated genes, small-molecule metabolism pathway genes were overrepresented (Supplementary Table **S2**)  Supplementary Table S2
Genes (20): NT5E, COL4A2, CALU, LOX, IL32, BDNF, ITGA2, QSOX1, CD44, CAPG, TGFB1, FN1, FBLN2, LAMC2, TGM2, BGN, AREG, TAGLN, ITGA5, MATN3

Column: 41598_2019_40886_MOESM8_ESM.xlsx-Extra-cellular_Space-Pre-transfection_data_set_Genes_significantly_Upregulated_in_Neo-siRNA_logFC_0_5_FDR_0_1; 41598_2019_40886_MOESM8_ESM.xlsx-Extra-cellular_Space-Unnamed_1
Caption: Among the down-regulated genes, small-molecule metabolism pathway genes were overrepresented (Supplementary Table **S2**)  Supplementary Table S2
Genes (112): AFP, CXCL17, IL32, SSC4D, GPRC5A, SERPIND1, TGFB1, FN1, ANXA1, SERPINA5, CUBN, INHBE, CTSE, FOLR1, TGFB3, MCAM, CCL20, FBLN2, SERPINA11, MAN1A1, ALDH3A1, CXCR4, PLA2G2A, FGL1, TNFSF15, ORM1, CEACAM5, NT5E, CEACAM1, CD44, IFITM3, CEMIP2, F5, GPC4, APOA2, CLDN2, SORL1, PLSCR4, CRABP2, EYS, ASS1, FAT2, INHBB, QSOX1, CREB5, GPX2, MRAS, SUSD2, TGM2, TNFRSF9, RAB3B, SERPINA3, ALDH1L2, CST1, NIBAN1, TF, TUBA1A, RASSF9, DPEP1, PRSS1, FSCN1, TFPI, SLC2A1, SMPDL3B, HP, EREG, TUBB1, CAPG, PTPRS, S100P, GP2, LYZ, ITIH2, ACHE, ANGPT2, MID2, COL4A2, ALB, TFF1, LMCD1, LAMC2, ULBP2, HYAL1, SPTBN2, LIPH, ADAMTSL4, F2, BGN, CST4, UPK3B, SLC1A4, DKK3, GAL, NPPB, GGT1, SLPI, SLC22A11, TUBA4A, CHI3L1, TNFAIP2, A4GALT, LIFR, PRPH, STXBP1, GGACT, DHRS2, NEBL, LOX, AHSG, PRSS2, A2M, AREG

Column: 41598_2019_40886_MOESM8_ESM.xlsx-KEGG_pathways-Pre-transfection_data_set_Genes_significantly_Upregulated_in_Neo-siRNA_logFC_0_3_FDR_0_1; 41598_2019_40886_MOESM8_ESM.xlsx-KEGG_pathways-Unnamed_1
Caption: Among the down-regulated genes, small-molecule metabolism pathway genes were overrepresented (Supplementary Table **S2**)  Supplementary Table S2
Genes (47): CD44, GNB5, DUSP6, VEGFA, FOS, PCK2, RASGRP3, COL4A2, CDKN1A, TGFBR2, AREG, ITGA5, EPHA2, CCND1, TNN, EIF4EBP1, DDIT3, CACNA1E, CREB5, VTN, DUSP16, F2R, JUN, RASGRP1, CACNA1H, DDIT4, ANGPT2, FLNC, THBS1, BDNF, ITGA2, NFKB2, ITGA6, HSPB1, IL6R, MAP3K6, TGFB3, TGFB1, IL2RG, FLNA, EREG, MRAS, ITGB4, FN1, CREB3L1, LAMC2, COL4A6

Column: 41598_2019_40886_MOESM9_ESM.xlsx-Kmeans_UpGenes_Pathways-Co-transfection_data_set_K-means_pathway_analysis_Genes_significantly_Up-regulated_in_Neo-siRNA_logFC_0_5_FDR_0_1; 41598_2019_40886_MOESM9_ESM.xlsx-Kmeans_UpGenes_Pathways-Unnamed_1
Caption: genes, inflammatory response (45 genes) and extracellular matrix (ECM) organisation (28 genes) (Supplementary Table **S3**)  Supplementary Table S3
Genes (190): SLC4A11, COXFA4L3, SLC4A7, LGR5, GGT1, FXYD5, INHBE, RUNX1, UTS2, BDNF, CYP26B1, CDH2, NOX1, SLC30A3, ERO1B, PRKCG, EPHB6, CACNB4, FGF21, HBG2, P2RX5, GRIN3A, CALHM4, ETS1, FOXJ1, ADM2, TRPV6, TICAM2, SLC13A2, PRTN3, CCL20, LHX2, FBLN2, NPPB, TSPAN32, FOSL1, SERPINA3, INHBB, SLC22A15, PKD1L1, HPCA, SPARC, BEST1, RGMA, EPHB3, TFF1, CACNA2D3, SRPX2, F8, TNFRSF11B, FOXP3, CTHRC1, CXCL13, TNFRSF10C, SCUBE3, ADRA2C, FGF18, NRTN, CACNA1E, SLC1A4, CEACAM1, GAL, HRG, CA12, AGXT, IL32, ITIH4, ITGB2, MATN3, PLA2G4C, KCNA7, GPRC5A, PMCH, RGCC, ACKR2, CHADL, APOA2, CRIPTO, TCIRG1, TF, TMC7, THPO, SCN7A, CRISPLD2, COL4A2, FCER1G, FN1, F2, MCAM, BGN, CD44, CDKN1A, TG, ACHE, SLC43A1, SLC44A4, EBI3, SLC9C2, TGFB1, CALHM5, SMAD9, HK2, NPFF, AREG, CMTM1, TNIP3, SLC34A2, TIPE3, PKDREJ, GNRH2, MFSD2A, AFAP1L2, NT5E, HPSE, PTGS2, CXCR4, HRH2, TFPI, ATP8B2, TESC, SLC15A3, PLA2G4A, SLC9A4, SLC2A1, NFE2, LOX, SLC16A3, HP, MGLL, NMUR2, VAV3, TLR7, THBS4, CA3, APOA4, SLC22A11, SLC5A1, EYS, NUPR1, TGM2, PRAF2, MAPK8IP2, SLC2A2, CLDN18, SLC7A11, PLP1, F5, KCNN4, LYZ, ANXA1, EREG, ADAMTSL4, SLCO2A1, A2M, LAMC3, C1QTNF3, ITGA2, ANGPT2, SLC6A12, CAPN3, UBASH3B, FSCN1, PLA2G2A, RBPMS2, KCNH3, UNC5B, GRIK1, SULF2, SCN1B, ADGRB2, IL7, KCNK15, CXCL17, TSC22D3, GABRA2, ABI3BP, SLC4A3, TNFAIP2, COL4A3, SLC1A2, DOCK11, SLC4A5, TNFRSF9, PHLDA2, CHI3L1, JAG2, CYP1A1, ATP6V0A4, IFRD1, CREB3L1

Column: 41598_2019_40886_MOESM9_ESM.xlsx-Kmeans_DnGene_Pathways-Unnamed_1
Caption: genes, inflammatory response (45 genes) and extracellular matrix (ECM) organisation (28 genes) (Supplementary Table **S3**)  Supplementary Table S3
Genes (18): MT-ATP8, MT-ND1, MT-ND4L, MT-ND4, PHEX, MT-CO3, MT-ND5, TNC, MT-CO1, MT-ND6, MT-ND2, ABCB4, MT-CO2, MT-CYB, FGF23, STC1, AQP3, MT-ATP6
